Paper: PMC10325966 (part 1 of 2)
Gene lists read by software from the paper's tables and supplementary files (Rummagene). Names were converted to human gene symbols, whatever the organism studied; row order is not kept.

Column: 41467_2023_39608_MOESM3_ESM.xlsx-Moran-Ligand0
Caption: SpatialDM detects 103 spatially co-expressed pairs (FDR < 0.1; Fig. 2a and Supplementary Dataset **1)**  SUPPLEMENTARY DATASET 1
Genes (73): HLA-DQB1, CSF1, ANGPTL4, HLA-F, JAG2, VWF, CLEC2D, CD69, HLA-DPA1, GDF11, PTPRC, CSPG4, VEGFA, COMP, COL6A2, PDGFD, LGALS9, FGF7, CCL21, CCL18, CXCL13, LAMC3, FN1, LAMB2, THBS1, MPZ, COL1A2, HLA-B, CXCL12, THBS4, COL9A3, ITGB2, HLA-E, HLA-DRB1, HLA-DMB, HLA-DRB5, EFNB1, POSTN, MDK, CD22, TNC, ITGA4, THY1, COL6A1, CCL19, PECAM1, FCER2, HLA-C, HLA-A, SEMA4D, SELL, HLA-DRA, BTLA, DLL1, SEMA6D, ESAM, SEMA3D, BMP4, PROS1, C3, SEMA4C, CCL3L3, SPP1, CD40LG, CD99, CCL5, THBS2, SIGLEC1, HLA-DPB1, IL16, CCL20, COL1A1, SEMA3C

Column: 41467_2023_39608_MOESM3_ESM.xlsx-Moran-Receptor0
Caption: SpatialDM detects 103 spatially co-expressed pairs (FDR < 0.1; Fig. 2a and Supplementary Dataset **1)**  SUPPLEMENTARY DATASET 1
Genes (53): NRP1, ITGA2, TYRO3, PDGFRB, VCAM1, CD8A, GP1BA, CD8B, CR2, CD72, PTPRC, CD22, NOTCH3, SDC4, CD4, ESAM, SDC3, FLT1, SPN, ACKR1, ITGA10, TNFRSF14, CCR1, SDC1, NRP2, CCR6, CCR7, ITGA11, KDR, CXCR4, CD44, MPZL1, TGFBR1, CD36, CD226, KLRB1, ITGA1, PECAM1, ITGAM, PLXNB2, C3AR1, CSF1R, ITGA3, PLXNA1, CD99, CD34, ITGAX, ACVR2B, SDC2, BMPR1A, FGFR2, EPHB3, ITGAV

Column: 41467_2023_39608_MOESM3_ESM.xlsx-Moran-Receptor1
Caption: SpatialDM detects 103 spatially co-expressed pairs (FDR < 0.1; Fig. 2a and Supplementary Dataset **1)**  SUPPLEMENTARY DATASET 1
Genes (11): PLXNA1, ACVR2A, GP5, ITGB1, ITGB8, KDR, ITGB5, ITGB6, ITGB3, ACVR2B, ITGB2

Column: 41467_2023_39608_MOESM3_ESM.xlsx-SpatialCorr-Ligand0
Caption: SpatialDM detects 103 spatially co-expressed pairs (FDR < 0.1; Fig. 2a and Supplementary Dataset **1)**  SUPPLEMENTARY DATASET 1
Genes (256): INHBB, NPNT, INHA, AGRN, CCL19, BMP4, ANGPTL4, ANXA1, XCL1, SEMA3B, ALCAM, LAMC1, SEMA3A, POSTN, COL4A2, TNFSF15, CSF1, LGALS9, PGF, CXCL1, SEMA6B, IL1B, GDF11, THBS2, COL6A3, CD22, FCER2, WNT5A, COL1A1, CD274, HLA-G, SEMA3D, PTN, HLA-A, COL6A2, C4A, F11R, LAMC2, CXCL8, JAM2, HLA-DMA, RARRES2, SEMA6D, CXCL2, FGF2, WNT10A, WNT6, PTPRM, TNFSF4, IL33, PVR, ADM, CXCL16, L1CAM, LAMA4, CXCL12, KITLG, BMP2, CD209, EFNB3, DLL1, IFNG, GDF15, LTA, COL4A3, LAMA3, FLT3LG, LAMC3, CCL13, EDN1, PECAM1, CLEC2D, JAG2, CD40LG, LAMA5, ICAM1, HBEGF, LAMB3, TNFSF11, CADM3, LAMB2, HLA-DQB1, TNFSF12, TNFSF10, C5, CD46, COL1A2, IL16, FN1, SEMA4A, TGFB3, JAG1, LAMA2, IL6, SELE, IL15, CXCL10, CXCL11, CXCL9, HLA-DRB5, CCL5, SEMA4G, MPZ, VEGFC, COL9A2, TNC, CLEC2B, PROS1, THBS1, HLA-C, HLA-DQA1, PDGFA, TIGIT, SEMA3E, IGF2, HLA-DMB, HLA-DRB1, BMP8B, CADM1, HLA-DOB, WNT16, ITGA4, HLA-F, CD96, IGF1, CCL28, IL7, CDH1, FGF1, CCL4, GP1BA, HLA-DPA1, NFASC, CDH5, IL27, CXCL13, COL9A3, CD6, NEGR1, HLA-DOA, COL4A1, BMP8A, EFNA5, ESAM, SEMA3C, ANGPT2, FGF9, EFNA4, ITGA9, PDGFB, CD69, IL34, DLL4, NRXN3, ENHO, PDGFD, HLA-DQA2, CD86, HLA-B, PDCD1LG2, ENTPD1, WNT5B, CCL8, PTPRC, PDGFC, COL4A4, SELPLG, VEGFA, EFNB1, IL10, BMP6, CLCF1, CD70, ADIPOQ, THBS3, SEMA7A, IL18, FGF7, NCAM1, HSPG2, NRG3, HLA-DRA, CCL2, CSPG4, VWF, LIF, THBS4, SEMA6A, EFNB2, TNXB, NPPA, MPZL1, EFNA3, BTLA, ANGPTL7, CCL20, COMP, LAMB1, CCL3L3, APP, EFNA1, CCL17, SIGLEC1, CLDN11, THY1, SEMA5A, MIF, NRG2, IL24, COL4A5, GRN, C3, ITGB2, FASLG, JAM3, CCL21, OCLN, COL9A1, SEMA4D, NRTN, BAG6, NRXN2, CCL3, TGFB1, SEMA3F, TNFSF9, CCL18, CDH2, AMH, PSAP, NAMPT, CD226, CD80, VEGFB, CD99, TNF, LCK, SPP1, CX3CL1, COL6A1, HLA-E, TNFSF13B, MDK, CD34, INHBA, POMC, ANGPTL2, SEMA4C, GZMA, RETN, HLA-DPB1, MADCAM1, SELL, ANGPTL1, GAS6, DLL3

Column: 41467_2023_39608_MOESM3_ESM.xlsx-SpatialCorr-Ligand1
Caption: SpatialDM detects 103 spatially co-expressed pairs (FDR < 0.1; Fig. 2a and Supplementary Dataset **1)**  SUPPLEMENTARY DATASET 1
Genes (6): INHBA, INHBB, ITGB1, EBI3, FRAS1, LTB

Column: 41467_2023_39608_MOESM3_ESM.xlsx-SpatialCorr-Receptor0
Caption: SpatialDM detects 103 spatially co-expressed pairs (FDR < 0.1; Fig. 2a and Supplementary Dataset **1)**  SUPPLEMENTARY DATASET 1
Genes (225): MPZL1, CD44, KLRG1, CXCR6, EPHB4, CD40, ITGB3, ALK, TNFRSF12A, FZD8, KDR, PTPRM, ACVR1, CMKLR1, SELE, ALCAM, NCR3, PDGFRB, TNFRSF9, CEACAM1, EPHA2, LTBR, GFRA2, EGFR, CDH2, SV2A, ITGA6, HAVCR2, FGFR2, KLRD1, TIGIT, ACVR1C, FGFR3, MCAM, EPHB2, JAM3, IL10RA, MPZ, CCR1, CD28, TGFBR2, ADORA1, ITGA11, CD4, LILRB3, LILRB2, ITGAM, F2R, ACKR3, FZD3, IL27RA, NRP1, FLT1, CD8A, CXCR4, LIFR, ESAM, ITGA2, ITGA1, IL1R2, TNFRSF11A, NCAM1, CALCRL, ADIPOR1, SORT1, CD22, ADIPOR2, JAG1, CCR2, PTPRZ1, MRC1, PLXNB1, AXL, INSR, IGF1R, CDH11, IL7R, TGFBR1, CNTN1, IL1R1, NUCLEOLIN, NPR1, CD47, EPHA5, LRP1, FZD4, CXCR3, CD8B, C3AR1, CD99, PLXNA1, KLRC2, EPHA3, DAG1, IL20RB, XCR1, MADCAM1, SDC3, ICAM1, PLXNA4, ITGAV, L1CAM, ITGA10, TNFRSF14, ITGA3, ITGA9, NOTCH2, CD6, NOTCH3, BMPR1A, CD36, ITGA4, SDC4, EPHB6, PLXND1, ERBB2, FAS, FPR1, GPR37, IGF2R, CADM1, LILRB1, PVR, PILRA, FZD5, ITGAE, CD99L2, CD74, ACVR2A, OCLN, PLXNA2, C5AR1, FLT3, VCAM1, TYRO3, FZD10, JAM2, SPN, CTLA4, TNFRSF13C, TEK, SELL, IFNGR1, GLG1, ITGAX, F11R, CDH1, F2RL2, CCR6, NOTCH4, IL18R1, MC1R, CX3CR1, IL1RAP, FLT4, EPHA4, TNFRSF4, EDNRB, SDC2, EPHB3, PDCD1, CCR7, TNFRSF25, TNFRSF1B, KLRC1, GPR19, ITGA8, ERBB3, CDH5, PECAM1, PARD3, NRP2, BMPR2, SELP, ITGAL, PDGFRA, NEGR1, FZD2, CD72, KIT, CD27, CAP1, ITGA5, TNFRSF17, FZD6, FZD1, IL15RA, TNFRSF1A, FZD9, PLXNA3, GP1BA, CLDN11, NLGN3, ACVR2B, CD274, NLGN1, FPR2, EDNRA, MERTK, FGFR1, CD226, SDC1, TLR4, PLXNB2, CSF1R, KLRB1, FZD7, OPRL1, PLXNC1, CD34, TNFRSF10A, PTPRC, ACKR1, PODXL, NLGN2, ITGA7, CR2, IL6R, ITGB1, CADM3, CCR5, CCR10, SV2B, ACVR1B, NOTCH1

Column: 41467_2023_39608_MOESM3_ESM.xlsx-SpatialCorr-Receptor1
Caption: SpatialDM detects 103 spatially co-expressed pairs (FDR < 0.1; Fig. 2a and Supplementary Dataset **1)**  SUPPLEMENTARY DATASET 1
Genes (42): KDR, TGFBR1, ITGB1, KLRC3, LRP6, TGFBR2, CXCR2, ITGB2, CD8B, ITGB3, BMPR2, ITGB8, PLXNA2, ACVR2B, ACVR2A, LRP5, IFNGR2, IL18RAP, ITGB6, IL6ST, KLRC2, IL10RB, CD44, TREM2, ERBB4, PLXNA4, IL1RAP, CNTNAP1, ERBB3, ITGB5, PLXNA3, IL2RB, FPR3, CXCR4, ITGB4, GP5, NRP2, IL2RG, PLXNA1, ERBB2, KLRC1, ITGA1

Column: 41467_2023_39608_MOESM3_ESM.xlsx-giotto-ligand
Caption: SpatialDM detects 103 spatially co-expressed pairs (FDR < 0.1; Fig. 2a and Supplementary Dataset **1)**  SUPPLEMENTARY DATASET 1
Genes (263): EFNA4, LAMC2, CCL28, SPP1, HLA-F, MPZ, L1CAM, GDF11, FGF9, FN1, DLL4, HBEGF, SEMA6B, SEMA3E, CD226, ANGPTL1, HLA-DMA, PGF, THBS2, SEMA4D, IL18, ANGPTL2, CCL3L3, KITLG, JAM2, COL9A3, CDH1, CXCL1, HLA-E, GDF15, COL1A1, COL6A1, DSC2, HLA-DOB, VEGFC, CLEC2B, TNC, LAMA5, CADM1, CXCL12, INHA, HLA-DMB, OCLN, FGF2, ICAM1, CD69, FLT3LG, SIGLEC1, HLA-DQA2, TNXB, HLA-DRB1, IL16, THY1, JAG1, CD6, NTS, XCL1, PSAP, HLA-DPB1, BMP8A, FGF1, PTPRC, WNT6, LAMA2, VWF, VEGFB, CXCL9, WNT10A, SAA1, EFNB2, ANGPTL4, NRTN, HSPG2, ADIPOQ, WNT5A, F11R, BMP8B, CD209, CLEC2D, PDGFD, CD48, GP1BA, TIGIT, ITGA4, HLA-DRA, HLA-A, CD96, CCL4, CADM3, WNT5B, PDGFA, TNFSF15, CD80, IL6, BMP6, CCL21, CXCL11, CD70, NPPC, TGFB3, COL4A4, TNFSF4, CDH2, IGF1, ESAM, SEMA4G, EFNB3, ANXA1, NEGR1, TNFSF9, PTN, TNFSF13B, PVR, ANGPT2, EFNA5, LGALS9, SEMA3A, MDK, NRXN2, COL4A2, LAMA4, AMH, TNFSF10, HLA-DRB5, CD46, GRN, COL1A2, CCL17, GZMA, CNTN1, CCL8, PROS1, LAMB1, WNT16, COL9A2, EDN1, CCL13, CCL19, CXCL8, HLA-DPA1, IFNG, COL9A1, COL4A1, GAS6, COMP, CCL20, TNF, RARRES2, CX3CL1, CXCL13, CCL5, LAMC1, CCL18, C5, NAMPT, C4A, NPNT, CLCF1, CLDN11, IL34, NFASC, POMC, C3, APP, LIF, LAMB3, CDH5, SEMA3B, IL15, ANGPTL7, THBS1, PTPRM, SEMA3C, LAMC3, HLA-C, LAMA3, NPPA, IL1B, HLA-G, TNFSF11, COL4A3, CXCL16, SEMA5A, PDGFC, IL33, JAG2, HLA-DQB1, HLA-B, CD99, INHBB, COL6A3, IL24, POSTN, HLA-DOA, IL7, PECAM1, CCL3, SEMA3F, RETN, SEMA7A, CSPG4, ALCAM, COL6A2, BMP2, CCL2, SEMA4A, CXCL10, AGT, CXCL2, IL27, CD274, VEGFA, INHBA, EFNB1, BTLA, CD40LG, IGF2, CSF1, SELE, NRG3, PDGFB, COL4A5, ITGA9, NRG2, NRXN3, CD86, ITGB2, SELPLG, MADCAM1, BMP4, EFNA3, SEMA6A, DLL3, FGF7, DLL1, NCAM1, AGRN, CD22, MPZL1, FCER2, HLA-DQA1, JAM3, ADM, LCK, THBS4, THBS3, SEMA4C, MIF, SEMA6D, SELL, ENTPD1, ENHO, TGFB1, IL10, EFNA1, CD34, PDCD1LG2, LAMB2, LTA, TNFSF12, FASLG, SEMA3D, BAG6

Column: 41467_2023_39608_MOESM3_ESM.xlsx-giotto-receptor
Caption: SpatialDM detects 103 spatially co-expressed pairs (FDR < 0.1; Fig. 2a and Supplementary Dataset **1)**  SUPPLEMENTARY DATASET 1
Genes (247): EPHB2, CD36, TNFRSF11A, PTPRZ1, CD72, F2RL2, ITGAM, GPR37, TEK, KDR, PLXNA4, ITGAV, LILRB2, NCR3, CD40, TNFRSF1A, PARD3, ITGAL, ADIPOR2, MPZL1, FGFR4, NRP1, TNFRSF9, NCAM2, PECAM1, LILRB3, ESAM, TNFRSF14, FGFR1, CXCR2, CD99, FLT1, CCR2, ACKR1, TYRO3, TNFRSF12A, EPHB4, ITGA10, CDH1, INSR, FZD3, SELP, ACVR1, GPR19, GP1BA, SELL, NRCAM, IGF2R, FZD1, ITGA2, C3AR1, NUCLEOLIN, CCR10, FGFR2, CCR7, MCAM, DAG1, FLT4, NLGN1, ITGAX, NLGN2, CCR6, CD47, F11R, GLG1, IL18R1, KLRC1, CD226, FLT3, PLXND1, CD4, EPHB6, CD244, CMKLR2, CXCR6, ITGA3, PDCD1, IL20RB, SDC1, ACKR2, PVR, CAP1, FPR1, SDC2, TLR4, PLXNC1, ITGAE, MC1R, CR2, TIGIT, KIT, ADIPOR1, ACVR1C, TNFRSF13B, ACKR3, SDC4, ITGA5, JAM3, EPHA1, ADORA1, ITGA9, F2RL3, CD27, FZD2, ITGA4, DSG2, IL1R1, EDNRA, CLDN11, ALK, FGFR3, FZD5, GFRA2, KLRG1, KIR3DL1, SORT1, LILRB1, AXL, NOTCH1, CEACAM1, CALCRL, IFNGR1, TNFRSF17, ITGA6, CDH2, FZD7, SV2B, CD34, TNFRSF11B, BMPR1A, CCR1, NOTCH2, CD8A, PLXNB2, TNFRSF4, KLRB1, EPHB3, IL1R2, EPHA4, MERTK, IGF1R, CD44, NEGR1, LRP1, IL6R, PLXNA3, ITGA7, ACVR2A, HAVCR2, PILRA, CCR5, CD28, TNFRSF10A, ADORA2A, TNFRSF1B, ITGA8, JAM2, CX3CR1, IL1RAP, CADM3, FPR2, F2R, FZD10, CD74, CDH5, PLXNA2, CXCR3, MADCAM1, ACKR4, NCAM1, MRC1, FZD4, SPN, ADORA2B, OCLN, TGFBR1, CD22, KLRD1, TNFRSF13C, ERBB3, AGTR1, CD6, LTBR, SV2A, FZD6, TNFRSF25, EPHA2, IL7R, CD8B, VCAM1, F2RL1, CNTN1, NRP2, FAS, PTPRM, CDH11, ACVR2B, KLRC2, FZD8, CXCR4, CTLA4, IL15RA, ITGB1, NPR1, IL10RA, PODXL, CMKLR1, ITGB3, ACVR1B, LIFR, CD274, NPR2, NOTCH3, NLGN3, EPHA5, MPZ, SDC3, EPHA3, ITGA11, ERBB2, L1CAM, PDGFRB, ICAM1, CD99L2, EDNRB, FZD9, ALCAM, PLXNA1, PTPRC, CADM1, TGFBR2, NTSR1, IL27RA, JAG1, SELE, NOTCH4, CSF1R, ICAM2, ITGA1, BMPR2, PLXNB1, PDGFRA, EGFR, XCR1, C5AR1, ERBB4, OPRL1

Column: 41467_2023_39608_MOESM3_ESM.xlsx-cellchat_trimean-ligand
Caption: SpatialDM detects 103 spatially co-expressed pairs (FDR < 0.1; Fig. 2a and Supplementary Dataset **1)**  SUPPLEMENTARY DATASET 1
Genes (69): SEMA4D, HLA-DPB1, LGALS9, JAG1, HLA-DRB5, HLA-DQB1, MIF, SEMA5A, CXCL12, COMP, HLA-DQA2, POSTN, HLA-F, HLA-DRB1, HLA-C, CD22, COL6A3, CD99, MPZ, THBS2, COL4A2, GAS6, DLL3, PTPRM, HLA-DMA, COL1A1, COL6A2, FCER2, HLA-A, HLA-DMB, HLA-DQA1, AGRN, TNC, GDF15, PTPRC, HLA-E, VEGFA, SPP1, SELPLG, CCL21, CD46, L1CAM, PECAM1, COL9A3, THBS1, SEMA4C, APP, ICAM1, IL16, CDH1, HLA-DOA, HLA-G, THY1, GRN, ITGB2, COL6A1, CCL19, HLA-DRA, ANGPTL4, C3, HLA-DOB, SEMA3C, MPZL1, IGF2, HLA-DPA1, COL1A2, HLA-B, FN1, EFNA1

Column: 41467_2023_39608_MOESM3_ESM.xlsx-cellchat_trimean-receptor
Caption: SpatialDM detects 103 spatially co-expressed pairs (FDR < 0.1; Fig. 2a and Supplementary Dataset **1)**  SUPPLEMENTARY DATASET 1
Genes (40): TYRO3, SELL, SPN, PTPRC, NOTCH2, PLXND1, SDC4, CR2, IGF1R, NOTCH1, CD8A, SDC3, CD72, CD74, TGFBR2, NOTCH3, EPHA2, PTPRM, L1CAM, CD4, ITGAL, ICAM1, PLXNA1, SORT1, CXCR4, DAG1, SDC2, CCR7, PECAM1, CD99, CD47, JAG1, MPZL1, PLXNB2, CDH1, KDR, CD44, PLXNB1, CD22, MPZ

Column: 41467_2023_39608_MOESM3_ESM.xlsx-cellchat_trimean-pathway_name
Caption: SpatialDM detects 103 spatially co-expressed pairs (FDR < 0.1; Fig. 2a and Supplementary Dataset **1)**  SUPPLEMENTARY DATASET 1
Genes (26): PTPRC, L1CAM, AGRN, SEMA3F, CD22, CD46, GRN, CHDH, PTPRM, CRYGC, THY1, IGF1, SEMA3B, SELPLG, ITGB2, MPZ, THBS1, PECAM1, APP, FN1, SPP1, VEGFA, IL16, MIF, CD99, FCER2

Column: 41467_2023_39608_MOESM3_ESM.xlsx-SpaTalk-ligand
Caption: SpatialDM detects 103 spatially co-expressed pairs (FDR < 0.1; Fig. 2a and Supplementary Dataset **1)**  SUPPLEMENTARY DATASET 1
Genes (330): CD55, TNFSF11, COL5A2, BST1, SPP1, EFNB3, CCL21, FN1, IL7, EFNA5, MMP9, CXCL10, ALOX5AP, TNFSF10, AGRN, CXCL9, TF, SFRP1, LAMB2, LAMA5, F8, TNC, ADM, S100A4, TLN1, LTB, VEGFA, CCL3, COL11A1, COL4A1, EFNB2, PTHLH, RIMS2, CCL19, TNFSF13B, PLTP, CXCL12, IFNG, ADAM15, MADCAM1, PTN, C1QA, VASP, CALM3, SORBS1, IL15, ANG, THBS1, COL4A4, CXCL14, SPTAN1, LAMC1, LGALS9, FGF9, GHRL, LUM, LTBP1, DLL1, THBS2, HAS2, MFNG, IL27, CD34, ANGPTL2, F12, PODXL, ANXA1, PDGFB, TNFSF14, BTLA, LTBP3, IL24, VEGFC, CALM1, RTN4, PODXL2, COL6A2, LAMB1, ADAM12, TIMP2, VIM, HSPA8, ICAM4, FGF13, FGF14, PRND, COL4A3, FASLG, DCN, ARF6, SEMA4A, IL18, CCL11, CXCL5, SERPINE1, CORT, GSTO1, GSTM2, S100B, TNFSF9, MEGF10, IRAK4, EDN1, FGF7, S100A9, SPON2, CKLF, ITGB3BP, CX3CL1, IL16, FGF11, BMP4, ANGPT1, LYZ, GREM1, MTMR4, IL23A, HRAS, MDK, SEMA4C, TGM2, NLGN1, CP, LAMB3, LGALS3BP, LRIG1, CSF1, LAMA4, C3, CDH1, SOSTDC1, LAMC2, FGF2, MMP7, CTHRC1, LGALS1, PKM, CEL, CALR, COL2A1, C1QTNF1, CD99, COL1A1, SEMA7A, PTMA, PDCD1LG2, GSTP1, IGF2, ARF1, TNFSF12, IL1RN, MMP2, IL6, LTA, PLAT, COL18A1, SYK, CFH, CD160, MIF, WNT2, ZG16B, SLPI, IL34, TIMP3, BDNF, JAG1, C5, AZGP1, ICAM5, RSPO3, SAA1, SLIT3, ADAM28, SEMA6A, LEFTY1, DLL3, COL6A3, BMP2, ARPC5, IGF1, SEMA4D, CCL5, SEMA3A, CALM2, CXCL13, SEMA3F, CUBN, CCL7, TNFSF4, BSG, FADD, CGN, P4HB, HMGB1, CLCF1, COL9A2, VEGFB, EBI3, HSPG2, LIN7C, RGMB, FARP2, CXCL2, PGF, COL14A1, PLAU, CXCL1, APOE, CCL2, COL9A1, COL4A2, PDGFC, CD86, HSPA1A, BST2, WNT4, B2M, FABP5, WNT5A, SERPINC1, EFNA1, GDF11, CD40LG, CD274, S100A8, EDIL3, GNAI2, CCL13, COL16A1, SFRP2, NPW, FGF18, CCL4, LAMA2, FGF1, CCL8, COL7A1, CCL20, PSEN1, BMP1, GNAS, FBLN2, CEACAM1, C4B, TIMP1, ACTR2, GAS6, SERPING1, CXCL11, PDGFA, LAMC3, GRN, APP, LMAN1, XCL1, TGFB1, HBEGF, CD6, ARF4, MFAP5, SELPLG, NTN1, ADAM9, VWF, F13A1, NRG3, LGALS8, BGN, LRPAP1, FGF12, NLGN3, NGF, LAMA3, MFAP2, DLL4, TNF, PYY, TFPI, IFNW1, CXCL16, SLIT2, HSP90B1, PNOC, VCAM1, COL8A1, WNT16, FBN1, SEMA6D, BMP8A, ADAM10, COL5A1, HGF, CTF1, APOD, ICAM1, EFEMP2, TCN2, COL3A1, EFNA4, VCAN, L1CAM, PROS1, FYN, CCL26, S100A1, SEMA5A, VCL, CD14, IGFBP4, PDAP1, JAM3, CCL18, INHBB, HSP90AA1, EFEMP1, TGFB3, LPL, COL1A2, ICAM3, NID1, COMP, JAG2, MFGE8, INHBA, COL6A1, PROC, NTS, ST6GAL1, SPTBN2

Column: 41467_2023_39608_MOESM3_ESM.xlsx-SpaTalk-receptor
Caption: SpatialDM detects 103 spatially co-expressed pairs (FDR < 0.1; Fig. 2a and Supplementary Dataset **1)**  SUPPLEMENTARY DATASET 1
Genes (261): CACNA1C, CCR7, ITGAD, CD22, EPHB2, XCR1, EPHB6, TRAF2, PTPRA, ITGAL, S1PR5, CXCR6, IFNGR1, TRPM2, NOTCH1, TGFBR1, EPHA4, CD247, ESR1, ITGB1, ITGA9, PDGFRB, ITGAV, CD28, TSPAN15, ITGA6, PLXNB1, FZD3, IL1R1, NRP1, CD19, IL15RA, GRM5, IFNGR2, EPHB3, ASGR1, ADCY7, ITGA11, EPHA5, FGFR4, NOTCH2, F3, PLD1, FAS, CD4, IL20RB, ERBB2, ADRB2, ADCY1, ALCAM, SMAD3, CD48, TYROBP, ITGA4, CCR5, CHRM1, FLT4, INSR, CD80, AXL, KEL, CCR2, RIPK1, ALOX5, ITGA8, PTPRZ1, MTTP, ROBO1, KIDINS220, ROBO2, ABCA1, ACVR2A, ATP1A3, CNR1, NRXN2, TGFBR2, ITGAM, ITGA1, PECAM1, TEK, CX3CR1, PTPRF, MCFD2, PILRA, SDC2, PLXNB2, EZR, TNFRSF10B, ITGB8, S1PR3, ITGB5, CD3D, CCR8, NCSTN, KCNQ1, S1PR4, PLXNA2, FPR1, SDC1, FCGR2A, AVPR2, ITGB2, GPC1, EDNRA, DPP4, PLAUR, TNFRSF10A, NEO1, TNFRSF13C, DYSF, PTGER2, NOTCH3, TRAF3, F11R, CD40, FGFR1, KLRC1, GPNMB, ITGB4, TRADD, VIPR1, NOTCH4, IGF1R, RPSA, ADCY9, FGFR3, CALCRL, EDNRB, S1PR1, PDCD1, TLR4, LILRA4, FGFR2, CD79A, NGFR, TBXA2R, CNTN1, TLR6, LEPR, AGER, IL18R1, IL6ST, LILRB1, CHRM3, TNFRSF14, ERBB3, FZD8, RXRA, AQP1, GRIN2D, CD36, SDC4, CD46, ACVR1B, IL7R, TMPRSS6, ADRA2A, RYR2, ADORA1, SELE, ITGA3, ACVR2B, CR1, LILRB2, CSF1R, CD209, FZD1, ITGA2, ITGAX, CCR6, GP1BA, IL10RB, PDE1A, IL2RB, LRP2, IL12RB1, TSPAN14, PTPRC, RAMP3, ACVR1, TNFRSF12A, IL6R, IL27RA, MYLK2, ASGR2, FZD7, TSPAN5, SPN, MSN, SIRPA, GRIN2A, SLC40A1, BMPR1A, FZD6, MYLK, RYK, ITGA5, CXCR4, EPHA3, PTGIR, THBD, PVR, IL12RB2, CD3G, RYR1, PLXNA3, TNFRSF1A, F2R, RAMP2, EPHB4, HRH1, PTGDR, MAGED1, CAV1, PTGER4, SELL, FLT1, EGFR, EPHA6, FZD5, THY1, TLR2, ALK, IL2RA, CXCR2, BMPR2, EPHA2, CD44, IL18RAP, ITGA7, LRP5, OCLN, KDR, FZD9, MRC2, TNFRSF1B, PDE1B, KLRD1, MET, NT5E, SLC1A5, PLXNA1, ICOS, PLD2, FZD2, PDGFRA, LTBR, CLEC4M, TLR1, TLR7, CXCR3, PTPRS, IFNAR2, IL2RG, ITGAE, LRP6, LY96, ITGB3, IFNAR1, CCR1, TNFRSF11A
